Paper: PMC8724776
Gene lists read by software from the paper's tables and supplementary files (Rummagene). Names were converted to human gene symbols, whatever the organism studied; row order is not kept.

Column: fcell-09-779287.nxml--
Caption: genes of CHNQD-00603 by SwissTargetPrediction according to the structure. The results are presented in **Table 1**  Probable predictive target genesMAPK10AHCYALOX15SLC5A1PFKFB4 PFKFB3HMGCRFLT1KITKDRMMP1MMP2MMP8DHODHADORA1PTAFRCDC7—
Genes (17): ACP3, AOC3, CA1, CA2, CASP1, CES2, CSF1R, CYP2C19, CYP3A4, EGFR, ERBB2, HSD17B2, JAK1, JAK2, NFKBIA, RELA, TOP2A

Column: fcell-09-779287.nxml--1
Genes (15): ABCC9, ADRA1D, ADRA2C, ALOX12, BDKRB1, CAPN1, CYP51A1, EDNRA, EDNRB, FBP1, JAK3, LRRK2, PDE10A, PSMB5, TYK2

Column: fcell-09-779287.nxml--2
Genes (15): CA12, CA13, CA14, CA4, CA5A, CA5B, CA6, CA7, CA9, CSNK2A1, EIF2AK3, KDM4A, KDM4B, KDM5B, KDM5C

Column: fcell-09-779287.nxml--3
Genes (15): ADORA1, AHCY, ALOX15, CDC7, DHODH, FLT1, HMGCR, KDR, KIT, MAPK10, MMP1, MMP2, MMP8, PTAFR, SLC5A1
